Paper: PMC5509150
Source: Rummagene, which extracts columns of genes from supplementary tables. Genes are given as human symbols even where the study used another organism, and not in the table's order.

Column: pone.0180471.s010.docx-0-Unnamed_0; pone.0180471.s011.docx-0-Gene
Caption: these interactions were significant: the interaction between ALOX15B and sex and TBXAS1 and race (**S5 Table**)  Interaction of demographic variables with rare genetic variants in NSCLC survival association, n = 395.(DOCX)  Click here for additional data file
Genes (17): CYP2J2, ALOX15, AKR1C3, ALOX15B, ALOX5, PTGES2, ALOX12, CYP2C9, PTGS1, PTGES, CYP4F3, TBXAS1, ALOX12B, CYP4F8, PTGIS, PTGES3, CYP2C8

Column: pone.0180471.s008.docx-0-Unnamed_1
Caption: A single SNP in AKR1C3, rs12529, was associated with NSCLC outcome in African Americans (**S3 Table**)  Association of common SNPs within eicosanoid metabolism genes.(DOCX)  Click here for additional data file
Genes (10): PTGES3, TBXAS1, ALOX15B, AKR1C3, CYP4F2, ALOX12, ALOX5, CYP2C9, CYP4F8, CYP2C8

Column: pone.0180471.s006.docx-0-Gene
Caption: D2 (PGD2), prostaglandin E2 (PGE2), prostaglandin F2 (PGF2α), and prostaglandin I2 (PGI2) (Fig 2; **S1 Table**)  Arachidonic acid metabolism pathway genes.(DOCX)  Click here for additional data file
Genes (19): CYP4F2, PTGIS, ALOX12B, ALOX15B, ALOX5, TBXAS1, ALOX15, ALOX12, PTGES3, AKR1C3, PTGS1, CYP4F3, CYP2J2, CYP2C9, CYP2C8, CYP4F8, HPGDS, PTGES2, PTGS2
